Paper: PMC6724258
Gene lists read by software from the paper's tables and supplementary files (Rummagene). Names were converted to human gene symbols, whatever the organism studied; row order is not kept.

Column: 12885_2019_6069_MOESM2_ESM.docx-0-Gene_Symbol
Caption: UXT is associated with human tumorigenesis [**2**]  Table S2 The potential UXT-interacting proteins identified by a yeast two-hybrid assay. (DOCX 19 kb)
Genes (14): FBLN5 EIF3F ACLY DPH7 PSMB4 RPSA NDUFB9 DDAH2 EZH2 NEUROD1 LPCAT4 RPIA DCK UXT
